Paper: PMC8117745
Gene lists read by software from the paper's tables and supplementary files (Rummagene). Names were converted to human gene symbols, whatever the organism studied; row order is not kept.

Column: fphar-12-518406.nxml--Gene
Caption: angiogenesis, thus inhibiting cancer cell invasion and migration and inducing tumor apoptosis (Tables 4, **5**)  Key targets and topological properties of C21 steroidal saponins anti-NSCLCEGFRSTAT3VEGFAMAPK8PIK3CAPTGS2IGF1RMDM2ITGB2ICAM1SLC2A1ABCB1EZH2PRKCABRAFPIK3CBBCL-2
Genes (16): ABCB1, BRAF, EGFR, EZH2, ICAM1, IGF1R, ITGB2, MAPK8, MDM2, PIK3CA, PIK3CB, PRKCA, PTGS2, SLC2A1, STAT3, VEGFA
